Gene lists read by software from the paper's tables and supplementary files (Rummagene). Names were converted to human gene symbols, whatever the organism studied; row order is not kept.

Genes (8): ABO, BRCA1, BRCA2, CDKN2A, CFTR, PALB2, PRSS1, SPINK1
Column: v1.xml-Table_1-Gene_s

Paper: PMC3570154
